Gene lists read by software from the paper's tables and supplementary files (Rummagene). Names were converted to human gene symbols, whatever the organism studied; row order is not kept.

Genes (5): EN2, GABRB3, HOXA7, MET, SLC25A12
Column: v1.xml-TABLE-Locus

Paper: PMC4872627
